Gene lists read by software from the paper's tables and supplementary files (Rummagene). Names were converted to human gene symbols, whatever the organism studied; row order is not kept.

Genes (7): BAX, CAT, IL6, OGG1, PTGS2, SOD1, BCL2
Column: polymers-18-00374.nxml-Table_6-Unnamed_0

Paper: PMC12899854
